Paper: PMC9755597
Gene lists read by software from the paper's tables and supplementary files (Rummagene). Names were converted to human gene symbols, whatever the organism studied; row order is not kept.

Column: fmolb-09-1067406.nxml--Target
Caption: to regulate methylation of downstream genes and their functions in cancers are summarized in **Table 2**  Representative lncRNAs that regulate DNA methylation of other genes in cancers and other diseaseGenome widep53PTENmiR-122miR-503-5pCEBPA; genome wideH19; IGF2HOXA1HOXA2HOXA5PRUNE2TBX4MGMT; Genome widemiR-206GankyrinMAGI2LRIG1TCF21SOX17; MAGI2TGFBR2; TSP1HMGA2MMP-9PYCARDDKK1HOXB13LZTS1CXXC4; SFRP2miR-16-5pmiR-200b/a/429miR-340-5p; miR-143-3p; miR-145-5pPRSS8; KLF2ELFN2Nctc1; genome wideHNF4αBeclin1LINE-1MAT2ADYPDGSTP1KLF4LAMA3CASP9CDK4ALDH1A1CDKN2AmiR-124-3pmiR-149-5pHoxA13VEGFADHRS4L1; DHRS4L2PRKCACDX2HCN4ALX4BRCA1/PTENNKD2ZIC1CACNA2D2Bcl-2CDH3ZBTB16IGF2CDH1miR-372E2F1TIMP-3CXCL11STK4PTBP1SIRT1; FASPOU3F3miR-18b-5p; HIF1ANkx6.1Oct4WT1miR-129-5p; WNT4DLX1/2ERRFI1WNK2p21BIKIRF8E-cadherinCA9MCM6MTHFRTHBS1BNIP3MED18miR-454-3pBEX1miR-34aSATB2Pou3f3; genome wideDppa2NanogKcnq1SOCS3genome wideEIF2B5miR-10aSEPT9RAI2ZBP1Notch1APAF1LAMA2METTL14
Genes (66): IGF2, GSTP1, CDX2, LRIG1, ELFN2, VEGFA, HOXB13, ALDH1A1, APAF1, CDKN2A, TBX4, NKD2, LZTS1, ZBTB16, THBS1, ZIC1, CXCL11, CACNA2D2, BIK, CDH3, WNK2, E2F1, MMP9, SATB2, TCF21, LAMA2, CDH1, EIF2B5, POU3F3, SOCS3, HOXA1, PTBP1, ZBP1, PTEN, HMGA2, CASP9, TCEAL1, IRF8, MTHFR, STK4, BEX1, MAT2A, PRUNE2, HOXA5, MAGI2, CDK4, LAMA3, KLF4, METTL14, HCN4, MED18, CA9, MCM6, ALX4, ERRFI1, DKK1, DPYD, BCL2, SEPTIN9, PYCARD, HOXA2, WT1, PRKCA, TIMP3, BNIP3, RAI2

Column: fmolb-09-1067406.pdf-5-Target
Genes (22): CACNA2D2, ZIC1, KLF4, WT1, CDH3, TIMP3, ZBTB16, POU3F3, PTBP1, WNT4, NKD2, ALX4, BCL2, CXCL11, IGF2, HCN4, CDH1, STK4, HOXA1, HIF1A, PTEN, E2F1

Column: fmolb-09-1067406.pdf-6-Target
Genes (23): MED18, LAMA2, PTEN, SEPTIN9, BEX1, ERRFI1, MCM6, BIK, IRF8, SOCS3, WNK2, SATB2, APAF1, THBS1, GSTP1, METTL14, ZBP1, BNIP3, EIF2B5, RAI2, TCEAL1, CA9, MTHFR
